Paper: PMC9036380
Gene lists read by software from the paper's tables and supplementary files (Rummagene). Names were converted to human gene symbols, whatever the organism studied; row order is not kept.

Column: sj-docx-2-cll-10.1177_09636897221080943.docx-0-Gene
Caption: sj-docx-2-cll-10.1177_09636897221080943 – Supplemental material for Replacing Needle Injection by a Novel Waterjet Technology Grants Improved Muscle Cell Delivery in Target Tissues  Click here for additional data file
Genes (9): DES, B2M, SRY, MSTN, MYF5, MYL1, MYF6, ACTA2, MYOD1
